Gene lists read by software from the paper's tables and supplementary files (Rummagene). Names were converted to human gene symbols, whatever the organism studied; row order is not kept.

Genes (298): SMPD1 TMEM45A SLC17A5 ANKRD1 NPDC1 ADAM23 GBA1 VPS41 STC1 SYNGR1 CDKN2B ACYP2 GPR155 PRNP PDK2 F3 H2BC5 GAS6 TIMP3 ISG15 KIAA1191 CTSD CPA4 PIGZ CTSB SEMA3C FAS YPEL5 CERCAM SLC25A20 BSDC1 IDS SVIL CYFIP2 MFGE8 FGF2 DCBLD1 TMEM127 TNFSF10 HAGH SPATA18 CLIP3 NEXN LRP1 STYK1 PGRMC2 DAB2 OSTM1 SERINC1 LACC1 TPRG1L LOXL2 IFIT2 KIF3C DPP4 ATP6AP2 ATP6V0E1 STAT1 IGFBP5 LUM ARMCX3 LRPAP1 H1-2 CDC50A MXD4 TGOLN2 PCYOX1 SCD5 P2RX5 RETSAT FN1 SORT1 SYT1 TIMP2 PTPRK PCDH10 MXI1 TMEM217 GINM1 SAMD9 STX12 PLA2G4C JMY ANGPTL4 PSG4 SGIP1 CYP2U1 L1CAM PSG7 SLC20A2 FAT1 PSG9 TP53INP1 NAP1L5 CLDN1 DUSP6 CALCOCO1 CNN1 ZMAT3 PRSS23 TBC1D19 PAM MAN2B2 SELENOW ARHGAP29 TIGAR DUSP3 MPC2 TMEM106B ENC1 IFIT1 NBEAL1 BRI3 FBXO32 TM2D1 KCTD16 CREG1 PCDHB16 CTSF NIPAL3 TMEM59 PSG6 MAST3 CRYL1 GPNMB CTSZ TM7SF3 PLXNA3 ITM2B NCSTN IGFBP7 SGSH TSPAN13 CCND1 SUGCT SLC35F5 INPP5D SLC9A7 PEA15 RRM2B CMYA5 CDKN1A MMP12 TMTC1 FILIP1L PERP ASAH1 ZNFX1 INA BPGM GNPTG BTG2 ANTXR1 PLA2G15 WFS1 ATP6V1G1 PAMR1 TRIM22 MANBA ATP6AP1 HSPB8 ZNF610 TMEM9B DKK3 NRBP2 NABP1 HEXB STC2 APLP1 GLRX SAMD9L ARRDC4 GLS ATG4A ADIPOR1 KCNMB4 PINK1 CCNG1 H4C8 PIK3R3 GRN H2BC21 TMEM131 RIGI RAB11FIP5 CITED2 MARCHF2 ATP2B4 IGF2R P3H2 CD163L1 SAT1 TAP1 H2BC12 C5orf46 DNASE1L1 COBLL1 MXRA7 MDM2 FTH1 RAB6B ADAMTS5 GABARAPL1 SERPINI1 C1orf198 FZD8 MARCHF4 FRMD6 DDAH1 PLXDC2 MAMDC2 CALD1 VAMP2 CREBRF DNAJB9 MFSD11 DAGLB TMEM178B GDF15 SARAF SPARC PLPP4 OPTN ATP6V1A FAXDC2 TGFB2 DHRS3 PPP1R3C COX7A1 GPR137B CRYAB NTN4 SLC46A3 ARHGEF37 SESN1 PLOD1 ATP6V0C FUCA1 CYB5D2 USP53 IFI6 EPHA4 CYSTM1 MLLT11 DNAJB4 ARL15 LMOD1 ZNF582 TNFRSF10D PRPS1 MAP3K7CL ATOSB SLC43A2 PSG1 PGM2L1 SERINC3 COQ10B GRINA KCNJ2 CBX7 HERC6 NUAK1 COL8A1 LRP10 TMEM47 ATOSA PSG2 CD81 PIK3IP1 MFSD1 LRRN3 TSC22D1 GADD45A TOB1 ISCU ANGPT1 POSTN PLOD2 LAMC1 PLAT CYB5R1 CD36 AKR1B1 SLC1A1 PLCB4 FNDC4 H2AC6 MAP1LC3B DYNLT3 MAPRE3 ITFG1 SERPINB2 PSG5 GALNT5 MX1 TANGO2 AK3 KLHL24
Column: elife-61026-data1.xlsx-Upregulated_in_senescence-List_of_cellular_senescence_signature_genes_curated_from_Chatsirisupachai_K_et_al
Caption: from cells that have become growth-arrested by other processes. We considered several of these (**Source data 1**)  Gene lists and literature references for gene expression signatures

Genes (299): PRXL2A CENPM HNRNPA2B1 NDC80 TEX30 NTAQ1 FIGNL1 PRC1 ZNF711 TMA16 PRPF38A SLIT2 PPIH DLGAP5 PLK1 MAT2A TRIP13 FBXO5 SKA3 CDCA8 SHMT2 CCNB2 NUP37 PTTG1 CKS2 CXCL12 MCM5 CDC25C POLE2 RBMX EXOSC9 DCPS PCOLCE CTCF SACK1D FANCI CDC20 EXO1 TCF19 KIF4A TTK GINS3 LYAR CENPW TMEM119 NCAPG CCNF ZWINT FST KPNA2 HJURP CDC25B CCNB1 NCAPG2 CDK2 TCERG1 FANCG NUDT21 CENPA MALL SERPINF1 ILF2 EIF4EBP1 EZH2 MTHFD2 BLM CBX3 BIRC5 G2E3 SCARA3 HELLS FBL SAAL1 ZNF22 RNF138 SRSF7 POLD2 RAD51 CDCA5 DEPDC1B RFC4 CDKN2C CDC6 SFPQ CDC7 ECT2 CLSPN KIF23 KIF20B EIF4A3 ANP32B NUP205 RNASEH2A LMNB1 KIF11 ESPL1 TK1 CMSS1 CENPK SGO2 MCM4 TSEN15 SRSF3 LSM2 SMC2 H2AZ1 NARS2 ERCC6L PTMA CENPE DKC1 SAPCD2 NDC1 PARP1 MZT1 NEK2 KNTC1 NCAPH ODC1 TOP2A SMC4 SLC5A6 SLFN11 DDX18 MNS1 CKAP2L CKAP2 SNRPD1 MKI67 GMNN MYBL2 BRIP1 HNRNPD AURKA MRE11 RPL22L1 MRPL1 MCM7 CDC45 CDCA7 CDT1 PRMT3 CDK1 DEPDC1 ILF3 CENPU SNRPE SNRPA HYLS1 SOX11 RFC3 FAM111A ZNF662 DYNC2I2 SPAG5 HMGB1 LDB2 HNRNPA3 MCM3 NASP GINS1 ANP32E FOXM1 DEK NUDCD1 TAF5 ZWILCH DHFR TIPIN BARD1 AMPH STMN1 POLA1 MSH2 EXOSC8 HPRT1 GINS2 ACTL6A MCM6 TACC3 TPX2 OLFML3 BORA HMGN2 DTL NUP54 RRM2 PXMP2 ASPM TMPO RUMY4 FKBP5 AEBP1 TYMS BUB1B MCM10 ANLN CDCA2 LBR HMGB2 LMNB2 CCNA2 DDX39A NPM1 EMILIN2 PSRC1 SKA1 MELK E2F8 SMCHD1 HNRNPA1 TCF3 NUSAP1 NUP107 AURKB HNRNPAB PHF19 CBX5 SPC25 SMC3 SOCS2 PRPF4 CENPF UBE2C TRA2B CTNNAL1 DNMT1 MRPL3 ASF1B CHAF1B HNRNPR NUF2 KIFC1 C1QBP RBBP7 KIF20A USP1 BANF1 TFAM ZNF367 PRR11 CDCA3 CEP55 PKMYT1 H1-0 ERI1 SHCBP1 FUS PPP1CC H4C3 DERA MAD2L1 BRIX1 RAD51AP1 CDK4 CKS1B EBNA1BP2 PBK UBE2T PRIM1 PAICS SSRP1 RANBP1 PIMREG KIF15 PCNA SEH1L FEN1 ATAD2 DUT PRIM2 GMPS IMPDH2 SKP2 HAUS8 MND1 HMMR RPA3 FANCE NOP58 PCLAF VRK1 PFAS TNFRSF19 SNRPF PTER NUP85 CDKN3 WDR76 BUB1 MCM2 POC1A CCDC8 PRPS2 ASNS TROAP TPRKB GPSM2 TOMM40
Column: elife-61026-data1.xlsx-Down_regulated_in_senescence-List_of_cellular_senescence_signature_genes_curated_from_Chatsirisupachai_K_el_al
Caption: from cells that have become growth-arrested by other processes. We considered several of these (**Source data 1**)  Gene lists and literature references for gene expression signatures

Paper: PMC7553774
